Gene lists read by software from the paper's tables and supplementary files (Rummagene). Names were converted to human gene symbols, whatever the organism studied; row order is not kept.

Genes (7): CHGA, CHGB, PCSK1N, SCG2, SCG3, SCG5, VGF
Column: 41598_2020_59414_MOESM6_ESM.docx-0-Unnamed_0
Caption: in PD relative to HC in at least one cohort (Fig. 4, Additional File **6**)  Additional File 6 Table S4

Genes (14): AGRN, APOD, C1QC, CDH13, CDH2, CGREF1, CHGB, CST3, PAM, SCG2, SCG3, SELENBP1, SERPINC1, VGF
Column: 41598_2020_59414_MOESM5_ESM.xlsx-Sheet2-Additional_file_5_Table_S3_Top_Performing_Proteins_by_Univariate_Analysis
Caption: multiple cohorts22,23. As expected with the low volumes of CSF used in this analysis (1**5**)  Additional File 5 Table S3

Genes (311): A1BG, A2M, ADAM22, ADGRB2, ADGRL1, ADGRL3, AFM, AGRN, AGT, AHSG, ALB, ALCAM, ALDOC, AMBP, APCS, APLP1, APLP2, APOA1, APOA2, APOA4, APOB, APOD, APOE, APOH, APOM, APP, ART3, ATP6AP1, ATP6AP2, ATRN, AXL, AZGP1, B2M, B4GAT1, BCAN, BPNT2, BTD, C16orf89, C1QB, C1QC, C1QTNF3, C1R, C1S, C2, C3, C4A, C4B, C5, C6, C7, C8A, C8B, C8G, C9, CACNA2D1, CADM1, CADM2, CADM3, CADM4, CALR, CANT1, CARTPT, CBLN1, CBLN3, CBLN4, CD109, CD14, CD44, CD59, CD99L2, CDH10, CDH13, CDH2, CDH6, CDH8, CFB, CFD, CFH, CFHR1, CFI, CGREF1, CHGA, CHGB, CHI3L1, CHIT1, CHL1, CLEC3B, CLSTN1, CLSTN2, CLU, CNDP1, CNTN1, CNTN2, CNTNAP2, COL18A1, COL1A1, COL1A2, COL6A1, COL6A3, CP, CPB2, CPE, CPQ, CPVL, CRTAC1, CSF1, CSF1R, CST3, CTSD, DAG1, DCN, DKK3, DPP6, DSC1, ECM1, ECM2, EFEMP1, EFEMP2, EFNB2, ENDOD1, ENO1, ENO2, ENO3, ENPP2, EPHA4, F12, F2, FABP5, FAM3C, FAT2, FBLN1, FCGBP, FETUB, FGA, FGB, FGG, FN1, FSTL1, FSTL4, FUCA2, GAPDH, GC, GDA, GM2A, GOT1, GPX3, GSN, HLA-A, HP, HPX, HRG, HSPA5, HSPG2, ICAM5, IGF2, IGFBP2, IGFBP4, IGFBP6, IGFBP7, IGLL5, IGSF8, ITIH1, ITIH2, ITIH4, ITIH5, JCHAIN, KLK6, KLKB1, KNG1, KRT1, KRT10, KRT14, KRT16, KRT2, KRT4, KRT6B, KRT9, L1CAM, LAMP1, LAMP2, LCAT, LDHB, LGALS1, LGALS3BP, LMAN2, LRG1, LRP1, LRRC4B, LSAMP, LUM, LYNX1, LYZ, MAN2A2, MASP1, MCAM, MDH1, MEGF10, MEGF8, MMP2, MT3, NBL1, NCAM1, NCAM2, NCAN, NEGR1, NELL2, NEO1, NFASC, NICOL1, NID2, NPC2, NPDC1, NPPC, NPTX1, NPTXR, NRCAM, NRXN1, NRXN2, NRXN3, NTM, OGN, OLFML3, OMD, OMG, OPCML, ORM1, ORM2, PAM, PARK7, PCDH1, PCDHGC5, PCMT1, PCOLCE, PCSK1N, PEBP1, PEBP4, PENK, PGLYRP2, PKM, PLD3, PLG, PLTP, PLXDC2, PLXNB2, POMGNT1, PON1, PPIB, PRKCSH, PRNP, PROS1, PRRT3, PSAP, PTGDS, PTN, PTPRD, PTPRF, PTPRN2, PTPRS, PTPRZ1, QDPR, QSOX1, RBP4, RELN, RGMA, RGMB, RNASE1, SCG2, SCG3, SCG5, SELENBP1, SELENOP, SEMA7A, SERPINA1, SERPINA3, SERPINA4, SERPINA5, SERPINA6, SERPINA7, SERPINC1, SERPIND1, SERPINF1, SERPINF2, SERPING1, SERPINI1, SEZ6, SEZ6L, SEZ6L2, SIRPA, SOD3, SPARC, SPARCL1, SPOCK1, SPP1, SULF2, TGFBI, TGOLN2, THY1, TIMP1, TIMP2, TMEM132A, TNR, TNXB, TPI1, TTR, TXN, VCAM1, VCAN, VGF, VSTM2A, VTN, WFIKKN2
Column: 41598_2020_59414_MOESM3_ESM.xlsx-Cohort2_Univariate_Analysis-Additional_file_3_Table_S2_DIA_Statistics_for_Cohort_2; 41598_2020_59414_MOESM2_ESM.xlsx-Cohort1_Univariate_Analysis-Additional_file_2_Table_S1_DIA_Statistics_Cohort_1
Caption: at least 90% of samples were included in the analysis (Additional File 2 and **3**)  Additional File 3 Table S2

Paper: PMC7015906
